Paper: PMC4242495
Source: Rummagene, which extracts columns of genes from supplementary tables. Genes are given as human symbols even where the study used another organism, and not in the table's order.

Column: 12885_2014_5017_MOESM1_ESM.docx-0-Gene
Caption: the QuantiTect SYBR Green PCR Kit (Qiagen) and premade or self-designed primers (Additional file **1**)  Additional file 1: Figure S1: Immunohistochemical staining of reference tissues. Figure S2. Immunocytochemical staining of NOTCH1, NOTCH2, DLL1 and JAG1 in UC cell lines. Table S1. Self-designed primer assays for qPCR analysis. Table S2. QuantiTect primer assays from Qiagen for qPCR analysis. Table S3. Mutations in Notch receptors, ligands and ubiquitin ligase in urothelial cancer based on the TCGA study. Table S4. Statistical analysis of changes in N1ICD transfected cell lines. (DOCX 9 MB)
Genes (14): KRT5, TBP, HES1, MAML1, DLL1, KDM5A, UPK2, KRT14, RBPJ, JAG1, NOTCH1, JAG2, KRT20, NOTCH3

Column: 12885_2014_5017_MOESM1_ESM.docx-2-gene
Genes (10): JAG2, DLL4, NOTCH2, NOTCH3, NOTCH4, DLL1, DLL3, NOTCH1, JAG1, FBXW7
